Paper: PMC4244653
Source: Rummagene, which extracts columns of genes from supplementary tables. Genes are given as human symbols even where the study used another organism, and not in the table's order.

Column: v1.xml-Table_2-Gene
Genes (6): CACNA1A GRM8 PRKN SHC3 SLC1A4 UNC13A
